Source: Rummagene, which extracts columns of genes from supplementary tables. Genes are given as human symbols even where the study used another organism, and not in the table's order.

Genes (8): AICDA, APOBEC1, APOBEC3B, APOBEC3C, APOBEC3D, APOBEC3F, APOBEC3G, APOBEC3H
Column: main.nxml--Name
Caption: surrounding base context (sequence preference) and the presence of secondary-structure elements (structural preference) ( **Table 1**)  Deamination context preferences of human APOBEC proteinsAPOBEC1AIDA3AA3BA3CA3DA3FA3GA3H

Paper: PMC10155873
